Paper: PMC10978884 (part 3 of 3)
Source: Rummagene, which extracts columns of genes from supplementary tables. Genes are given as human symbols even where the study used another organism, and not in the table's order.

Column: 41598_2024_56328_MOESM2_ESM.xlsx-Hepatocytes-gene_name
Genes (1605): AAMDC, AARS1, ABCB1, ABCE1, ABCF1, ABCF2, ACAA1, ACAA2, ACADM, ACAT1, ACIN1, ACLY, ACO2, ACOT7, ACP1, ACSL3, ACSL4, ACSL5, ACTA2, ACTBL2, ACTG1, ACTN1, ACTN2, ACTN3, ACTN4, ACTR1A, ACTR1B, ACTR2, ACTR3, ACTR3B, ADH5, AFG2A, AFP, AGK, AGPS, AHCY, AHSA1, AIFM1, AIMP1, AIMP2, AK1, AK2, AKAP12, AKR1A1, AKR1B1, AKR1B10, AKR1B15, AKR1C1, AKR1C3, AKR1C4, AKR7L, ALB, ALDH18A1, ALDH1A1, ALDH1B1, ALDH2, ALDH7A1, ALDH9A1, ALDOA, ALDOC, ANKRD35, ANLN, ANP32A, ANP32B, ANP32D, ANP32E, ANXA1, ANXA11, ANXA2, ANXA3, ANXA4, ANXA5, ANXA6, ANXA7, AP1B1, AP1M1, AP1S1, AP2A1, AP2A2, AP2B1, AP2M1, AP4S1, APEX1, API5, APMAP, APRT, ARCN1, ARF1, ARF4, ARF5, ARFGAP2, ARFIP1, ARHGAP1, ARHGDIA, ARHGEF11, ARL3, ARL6IP5, ARL8A, ARL8B, ARMC1, ARPC1A, ARPC1B, ARPC2, ARPC3, ARPC4, ARPC5, ARPC5L, ASB7, ASNS, ASRGL1, ASS1, ATAD3A, ATAD3C, ATG3, ATG4B, ATIC, ATOX1, ATP1A1, ATP1A2, ATP1A3, ATP1A4, ATP1B1, ATP2A1, ATP2A2, ATP2B1, ATP4A, ATP5F1A, ATP5F1B, ATP5F1C, ATP5MG, ATP5PB, ATP5PD, ATP5PO, ATP6V1A, ATP6V1B1, ATP6V1B2, ATP6V1E1, ATXN10, AURKA, BAG3, BAG6, BANF1, BASP1, BAX, BAZ1B, BCAT1, BCCIP, BCLAF1, BCS1L, BHMT2, BLK, BLMH, BLVRA, BLVRB, BMPR1B, BOLA2, BTF3, BUB3, BUD31, BZW1, BZW2, C11orf98, C1QBP, C5orf47, C5orf52, CA2, CAB39, CACYBP, CAD, CALM1, CALR, CALU, CAND1, CANX, CAP1, CAPN2, CAPNS1, CAPNS2, CAPRIN1, CAPZA1, CAPZA2, CAPZB, CARHSP1, CARM1, CARS1, CASP3, CASP8AP2, CAST, CAVIN1, CBR1, CBR3, CBX1, CBX3, CBX5, CCAR2, CCDC7, CCDC88A, CCN1, CCNY, CCT2, CCT3, CCT4, CCT5, CCT6A, CCT6B, CCT7, CCT8, CD2AP, CD2BP2, CD44, CDC37, CDC42, CDH17, CDK1, CDK12, CDK13, CDK14, CDK15, CDK16, CDK17, CDK18, CDK2, CDK20, CDK3, CDK5, CDK6, CDK9, CDKL3, CENPE, CENPV, CEP170, CFAP276, CFL1, CFL2, CHAF1B, CHCHD3, CHCT1, CHMP4B, CHORDC1, CILK1, CKAP4, CLIC1, CLIC4, CLPX, CLTB, CLTC, CLTCL1, CLUH, CMAS, CMPK1, CNBP, CNDP2, CNN2, CNN3, CNOT9, CNPY2, COL6A1, COL6A3, COMMD6, COPA, COPB1, COPB2, COPE, COPG1, COPG2, COPS2, COPS3, COPS4, COPS8, CORO1C, COX17, COX5A, COX6B1, COX7A2, CPNE3, CPNE4, CPNE5, CPNE6, CPNE7, CPNE8, CPNE9, CPSF6, CRIP1, CRIP2, CRK, CRKL, CRMP1, CROCC, CRYZ, CS, CSDE1, CSE1L, CSK, CSNK2A2, CSNK2A3, CSNK2B, CSRP1, CSRP3, CST3, CST9, CSTB, CTH, CTNNA1, CTNNB1, CTNND1, CTPS1, CTSD, CTSL, CTTN, CUL3, CUL4A, CUTA, CWC27, CYB5R3, CYFIP1, CYFIP2, CYRIB, DAP3, DAPL1, DAPP1, DARS1, DAZAP1, DBN1, DBNL, DCPS, DCTD, DCTN2, DCUN1D5, DDB1, DDOST, DDT, DDX1, DDX10, DDX17, DDX18, DDX21, DDX39A, DDX39B, DDX3X, DDX3Y, DDX4, DDX46, DDX47, DDX5, DDX50, DDX6, DECR1, DEGS1, DEMA1, DERL1, DES, DFFA, DHCR7, DHFR, DHFR2, DHX15, DHX30, DHX36, DHX9, DIMT1, DIS3, DLD, DLST, DNA2, DNAAF5, DNAJA1, DNAJA2, DNAJA3, DNAJB1, DNAJB11, DNAJC10, DNAJC7, DNM1L, DNM3, DOK1, DPH2, DPY30, DPYS, DPYSL2, DPYSL3, DRAP1, DRG1, DSTN, DUT, DUX1, DYNC1I2, DYNC1LI1, DYNC1LI2, DYNLL1, DYNLRB1, DYNLT1, DYRK4, EBAG9, ECHDC1, ECHS1, ECPAS, EDF1, EEF1A1, EEF1A2, EEF1B2, EEF1D, EEF1E1, EEF1G, EEF2, EFHD1, EFHD2, EFL1, EFNB1, EFTUD2, EGLN3, EHD1, EHD2, EHD4, EHMT1, EID3, EIF1, EIF1AD, EIF1AX, EIF2A, EIF2AK2, EIF2B5, EIF2S1, EIF2S2, EIF2S3, EIF2S3B, EIF3A, EIF3B, EIF3C, EIF3D, EIF3E, EIF3F, EIF3G, EIF3H, EIF3I, EIF3K, EIF3L, EIF3M, EIF4A1, EIF4A2, EIF4A3, EIF4E, EIF4G1, EIF4G2, EIF4G3, EIF4H, EIF5, EIF5A, EIF5A2, EIF5AL1, EIF6, ELAVL1, EMC2, EMD, EML5, EML6, ENO1, ENO2, ENO3, EPHA2, EPRS1, ERGIC1, ERH, ERLIN1, ERLIN2, ERO1A, ERP29, ERP44, ESD, ESRP1, ESRP2, ESYT1, ETF1, ETFA, ETFB, ETHE1, ETV1, ETV5, EVPL, EVPLL, EWSR1, EZR, FABP5, FAF2, FAHD2A, FAM120A, FANCC, FARSA, FARSB, FASN, FAU, FBL, FBXO40, FCAR, FERMT2, FGFR1, FGFR2, FGFR3, FGFR4, FGR, FH, FHL2, FIS1, FKBP10, FKBP1A, FKBP3, FKBP4, FKBP5, FLII, FLNA, FLNB, FLNC, FN1, FSCN1, FTO, FUBP1, FUBP3, FUS, FXR1, FXR2, FYN, G3BP1, G3BP2, G6PD, GALE, GANAB, GAPDH, GAPDHS, GAR1, GARS1, GART, GATD1, GBE1, GC, GCN1, GDI1, GDI2, GET3, GFPT1, GGTLC3, GID8, GLO1, GLOD4, GLRX3, GLRX5, GLS, GLUD1, GLUD2, GLUL, GMPS, GNA11, GNA12, GNA13, GNA14, GNAI1, GNAI2, GNAI3, GNAL, GNAO1, GNAS, GNAT1, GNAT2, GNAT3, GNB1, GNB2, GNB4, GNG13, GNG2, GNPNAT1, GOLGA5, GORASP2, GOT1, GOT2, GPC4, GPHN, GPI, GPNMB, GPS1, GPX1, GRPEL1, GRWD1, GSN, GSPT1, GSTP1, GTF2I, GTPBP4, H1-0, H1-1, H1-2, H1-3, H1-4, H1-5, H1-6, H2AC14, H2AC20, H2AX, H2AZ2, H2BC1, H2BC21, H2BC9, H3C1, H3C15, H4C1, HABP4, HADH, HADHA, HADHB, HAO2, HARS1, HAT1, HBA1, HBD, HBE1, HBG1, HCK, HDAC1, HDAC2, HDGF, HDGFL1, HDGFL2, HDLBP, HEATR3, HEBP2, HFE, HINT1, HIRA, HKDC1, HLA-A, HM13, HMG20B, HMGB1, HMGB2, HMGB3, HNF1B, HNRNPA0, HNRNPA1, HNRNPA1L2, HNRNPA2B1, HNRNPA3, HNRNPAB, HNRNPC, HNRNPCL1, HNRNPD, HNRNPDL, HNRNPF, HNRNPH1, HNRNPH2, HNRNPH3, HNRNPK, HNRNPL, HNRNPM, HNRNPR, HNRNPU, HNRNPUL1, HNRNPUL2, HOXB8, HPRT1, HSD17B10, HSD17B4, HSDL2, HSP90AA1, HSP90AB1, HSP90B1, HSPA1B, HSPA1L, HSPA2, HSPA4, HSPA4L, HSPA5, HSPA6, HSPA8, HSPA9, HSPB1, HSPBP1, HSPD1, HSPE1, HSPH1, HYOU1, HYPK, IARS1, IARS2, IDE, IDH1, IDH2, IDH3A, IDH3B, IDI1, IFIH1, IGBP1, IGF2, IGF2BP1, IGF2BP2, IGF2BP3, IGFBPL1, IKZF3, ILF2, ILF3, ILK, ILKAP, IMMT, IMPA1, IMPDH2, INA, IPO4, IPO5, IPO7, IQGAP1, ITGA3, ITGAV, ITGB1, ITIH2, JPT2, JUP, KALRN, KARS1, KHSRP, KIF5A, KIF5B, KIF5C, KLC1, KLC2, KPNA2, KPNA4, KPNA7, KPNB1, KTN1, L1TD1, LANCL2, LAP3, LARS1, LASP1, LCK, LCMT1, LCP1, LDHA, LDHAL6A, LDHAL6B, LDHB, LDHC, LGALS1, LGALS3, LIN7C, LMAN1, LMAN2, LMNA, LMNB1, LMNB2, LOC102724197, LONP1, LRPPRC, LRRC28, LRRC47, LRRC59, LSG1, LSM1, LSM2, LSM8, LTA4H, LTF, LUC7L, LUC7L2, LUC7L3, LYN, LYPLA1, MACROH2A1, MAGEB17, MAK, MANF, MAP1B, MAP1LC3A, MAP2K1, MAP3K1, MAP4, MAPK1, MAPK3, MAPRE1, MAPRE3, MARCKS, MAT2A, MAT2B, MATR3, MCF2, MCM2, MCM3, MCM4, MCM5, MCM6, MCM7, MCTS1, MDH1, MDH2, ME2, MED24, MGLL, MGST3, MICOS13, MIF, MLEC, MMP10, MPDU1, MPP7, MRI1, MRPL10, MRPL21, MRPL38, MRPL44, MRPL45, MRPL46, MRPL49, MRPS16, MRPS17, MRPS18B, MRPS24, MRPS26, MRPS34, MRPS35, MRPS9, MRTO4, MSN, MT1E, MTCP1, MTDH, MTERF3, MTHFD1, MTHFD1L, MTHFD2, MTPN, MTREX, MVP, MYG1, MYH10, MYH11, MYH14, MYH9, MYL12A, MYL2, MYL6, MYL6B, MYL9, MYO1B, MYO1C, MYOF, MZT2B, NAA10, NAA15, NAA16, NAA50, NACA, NAE1, NAP1L1, NAP1L4, NAPA, NAPB, NAPRT, NARS1, NASP, NAT10, NCBP1, NCLN, NDUFAF7, NDUFS1, NDUFS8, NDUFV2, NEDD4, NEFH, NEFL, NEFM, NHP2, NIBAN2, NIF3L1, NLRP9, NME1, NME2, NMT1, NMT2, NOB1, NOLC1, NONO, NOP16, NOP2, NOP56, NOP58, NPC2, NPEPPS, NPLOC4, NPM1, NPM3, NRBP1, NSDHL, NSUN2, NTMT1, NUCB1, NUCB2, NUCLEOLIN, NUDC, NUDCD3, NUDT1, NUDT21, NUFIP2, NUP133, NUP155, NUP93, NUTF2, NXN, OAT, OCIAD2, OGA, OGDH, OLA1, OSBPL9, OTUB1, OXSR1, P4HA1, P4HB, PA2G4, PABPC1, PABPC1L, PABPC1L2A, PABPC3, PABPC4, PABPC5, PAFAH1B1, PAFAH1B2, PAFAH1B3, PAIP1, PAK2, PALM2AKAP2, PARK7, PARP1, PCBD1, PCBP1, PCBP2, PCBP3, PCNA, PCNP, PDAP1, PDCD5, PDCD6, PDCD6IP, PDHA1, PDHA2, PDHB, PDIA3, PDIA4, PDIA6, PDLIM4, PDLIM7, PDS5A, PDS5B, PEBP1, PEPD, PFAS, PFDN1, PFDN2, PFDN5, PFKL, PFKM, PFKP, PFN1, PFN2, PGAM1, PGAM2, PGAM4, PGD, PGK1, PGK2, PGLS, PGM1, PGM2, PGRMC1, PGRMC2, PHB1, PHB2, PHF5A, PHGDH, PHYHIPL, PICALM, PIP, PIR, PITPNB, PITRM1, PKLR, PKM, PLD1, PLGLB2, PLIN3, PLOD1, PLOD3, PLRG1, PLS1, PLS3, PNP, POLA2, POLDIP2, POLR2E, POLR2G, POR, POTEE, POTEF, POTEI, PPA1, PPA2, PPIA, PPIAL4A, PPIAL4E, PPIB, PPID, PPIL3, PPM1G, PPME1, PPP1CA, PPP1CB, PPP1CC, PPP1R12A, PPP1R14B, PPP1R7, PPP2CA, PPP2CB, PPP2R1A, PPP2R1B, PPP2R2A, PPP2R2B, PPP2R2D, PPP2R5C, PPP2R5D, PPP4C, PPP5C, PPP6C, PRAF2, PRAME, PRDX1, PRDX2, PRDX3, PRDX4, PRDX5, PRDX6, PRELID3A, PREP, PREPL, PRKAR1A, PRKAR2A, PRKCSH, PRKRA, PRMT1, PRMT5, PRPF19, PRPF4, PRPF40A, PRPF8, PRPH, PRXL2A, PSAP, PSAT1, PSD, PSMA1, PSMA2, PSMA3, PSMA4, PSMA5, PSMA6, PSMA7, PSMB1, PSMB2, PSMB3, PSMB4, PSMB5, PSMB6, PSMB7, PSMC1, PSMC2, PSMC3, PSMC3IP, PSMC4, PSMC5, PSMC6, PSMD1, PSMD11, PSMD12, PSMD13, PSMD14, PSMD2, PSMD3, PSMD4, PSMD5, PSMD6, PSMD7, PSME1, PSME2, PSME3, PSPC1, PSPH, PTBP1, PTBP2, PTBP3, PTGES3, PTMA, PUF60, PUM3, PUS1, PXN, PYCR1, PYCR3, PYGB, PYGL, PYGM, QARS1, QDPR, QKI, QNG1, RAB10, RAB11B, RAB12, RAB13, RAB14, RAB15, RAB18, RAB1A, RAB2A, RAB2B, RAB30, RAB32, RAB33B, RAB35, RAB37, RAB39A, RAB39B, RAB3A, RAB3B, RAB3C, RAB3D, RAB41, RAB43, RAB4A, RAB4B, RAB5A, RAB5C, RAB6A, RAB6B, RAB7A, RAB8A, RAB8B, RAC1, RAC2, RAC3, RACK1, RAD23B, RAE1, RALA, RALY, RALYL, RAN, RANBP1, RANBP6, RANGAP1, RAP1A, RAPH1, RARS1, RASA3, RAX2, RBBP4, RBBP7, RBKS, RBM14, RBM3, RBM39, RBM8A, RBMX, RBMXL2, RBMXL3, RBP1, RBP5, RCC1, RCN1, RDH11, RDX, RFC3, RGS10, RHEB, RHOA, RHOB, RHOC, RIDA, RNF187, RNH1, RNPS1, RO60, RPA2, RPA3, RPE, RPF2, RPGRIP1L, RPL10, RPL10A, RPL11, RPL12, RPL13, RPL13A, RPL14, RPL15, RPL17, RPL18, RPL18A, RPL19, RPL21, RPL22, RPL22L1, RPL23, RPL23A, RPL24, RPL26L1, RPL27, RPL27A, RPL28, RPL3, RPL30, RPL31, RPL32, RPL34, RPL36, RPL3L, RPL4, RPL5, RPL6, RPL7, RPL7A, RPL7L1, RPL8, RPL9, RPLP0, RPLP1, RPLP2, RPN1, RPN2, RPS10, RPS11, RPS12, RPS13, RPS14, RPS15, RPS15A, RPS16, RPS17, RPS18, RPS19, RPS2, RPS20, RPS21, RPS23, RPS24, RPS25, RPS27, RPS27A, RPS28, RPS3, RPS3A, RPS4X, RPS4Y2, RPS5, RPS6, RPS6KA3, RPS7, RPS8, RPS9, RPSA, RRAGB, RRM1, RRM2, RRM2B, RSL1D1, RTCB, RTF2, RTN4, RTRAF, RUNX2, RUVBL1, RUVBL2, S100A1, S100A11, S100A16, S100A6, S100A9, SAE1, SAFB, SAFB2, SAMM50, SAR1A, SAR1B, SARNP, SARS1, SBDS, SCP2, SDF2L1, SDHA, SDHB, SEC11A, SEC13, SEC23A, SEC23B, SEC24C, SEC31A, SEC61A1, SEC61B, SEPTIN11, SEPTIN14, SEPTIN2, SEPTIN6, SEPTIN7, SEPTIN8, SEPTIN9, SERBP1, SERF1A, SERPINB8, SERPINE1, SERPINH1, SET, SETSIP, SF1, SF3A1, SF3A3, SF3B1, SF3B2, SF3B3, SF3B5, SF3B6, SFN, SFPQ, SFXN1, SGTA, SH3BGR, SH3BGRL, SH3BGRL3, SHMT1, SHMT2, SKP1, SLC25A12, SLC25A13, SLC25A3, SLC25A31, SLC25A4, SLC25A5, SLC25A6, SLC2A1, SLC3A2, SMARCA5, SMC4, SNAP47, SNAP91, SND1, SNRNP200, SNRNP70, SNRPA1, SNRPB, SNRPB2, SNRPD1, SNRPD2, SNRPD3, SNRPE, SNRPF, SNU13, SNX1, SNX2, SNX3, SNX6, SOD1, SOD2, SPC24, SPC25, SPMIP3, SPR, SPRYD4, SPSB1, SPTAN1, SPTBN1, SPTBN4, SPTLC1, SQOR, SQSTM1, SRGAP1, SRI, SRM, SRP14, SRP68, SRP9, SRPRB, SRRM2, SRRT, SRSF1, SRSF10, SRSF11, SRSF2, SRSF3, SRSF4, SRSF5, SRSF6, SRSF7, SRSF8, SRSF9, SSB, SSBP1, SSNA1, SSR1, SSR4, SSRP1, STAT1, STAU1, STIM1, STIP1, STK24, STK25, STK26, STMN1, STOM, STOML2, STRAP, STX7, SUB1, SUCLG2, SUMO3, SUPT16H, SUPV3L1, SURF4, SYNCRIP, SYT1, TAF15, TAGLN, TAGLN2, TAGLN3, TALDO1, TARDBP, TARS1, TAX1BP3, TBC1D1, TBC1D8B, TBCB, TBPL1, TCEA1, TCEA2, TCP1, TECR, TEX10, TEX15, TFRC, TGM2, THEM4, THOC6, THRAP3, TIGAR, TIMM13, TIMM44, TIMM50, TIMM8A, TK1, TKT, TLN1, TMCO1, TMED10, TMEM138, TMEM33, TMPO, TMSB10, TMSB4X, TMX1, TNPO1, TNPO2, TNPO3, TNS3, TOLLIP, TOMM22, TOMM40, TOMM70, TOP1, TOP2A, TOP2B, TPI1, TPM1, TPM2, TPM3, TPM4, TPR, TPT1, TRA2A, TRA2B, TRAIP, TRAP1, TRIM28, TRIP10, TRIP12, TRIP13, TRMT10C, TRMT112, TSFM, TSSK3, TTLL12, TTYH2, TUBA1A, TUBA1C, TUBA3D, TUBA3E, TUBA4A, TUBA8, TUBAL3, TUBB, TUBB1, TUBB2A, TUBB3, TUBB4A, TUBB4B, TUBB6, TUBB8, TUBB8B, TUFM, TWF2, TXLNG, TXN, TXNDC17, TXNDC5, TXNL1, TXNRD1, TXNRD2, TYMS, U2AF2, UBA1, UBA2, UBA3, UBA52, UBAP2L, UBE2C, UBE2D1, UBE2D2, UBE2H, UBE2I, UBE2L3, UBE2M, UBE2N, UBE2NL, UBE2S, UBE2V1, UBQLN1, UBQLN4, UCHL1, UCHL5, UFD1, UFM1, UGDH, UHRF1, UMPS, UNC93B1, UPF1, UPP1, UQCRC1, UQCRC2, USO1, USP14, USP15, USP39, USP5, USP7, UTP15, VAPA, VAPB, VARS1, VASP, VAT1, VBP1, VCL, VCP, VDAC1, VDAC2, VDAC3, VGF, VIM, VPS26A, VPS29, VPS35, VTN, WARS1, WDR1, WDR12, WDR82, XIRP2, XPNPEP1, XPNPEP3, XPO1, XRCC5, XRCC6, XRN2, XYLT1, YARS1, YBX1, YBX3, YES1, YKT6, YWHAB, YWHAE, YWHAG, YWHAH, YWHAQ, YWHAZ, ZC3H15, ZC3HAV1L, ZNF324B, ZNF383, ZNF444, ZNHIT2, ZW10, ZYX

Column: 41598_2024_56328_MOESM2_ESM.xlsx-Visceral_Adipocytes-Gene_Name; 41598_2024_56328_MOESM2_ESM.xlsx-Visceral_Adipocytes-gene_name
Genes (892): A2M, AARS1, ACLY, ACOT7, ACTA1, ACTBL2, ACTC1, ACTG1, ACTN1, ACTN2, ACTN3, ACTN4, ACTR1A, ACTR2, ACTR3, ACTR3B, ACVR1C, ADH1B, ADH4, ADH5, ADH7, AFG2A, AFP, AHCY, AK1, AKAP12, AKR1A1, AKR1B1, AKR1C1, AKR1C2, AKR1C3, AKR1C4, AKR1D1, AKR7A2, AKR7L, ALB, ALDH1A3, ALDH1B1, ALDH1L2, ALDH2, ALDOA, ALDOC, ANGPT1, ANP32A, ANPEP, ANXA1, ANXA11, ANXA2, ANXA4, ANXA5, ANXA6, AP1B1, AP2A1, AP2A2, AP2B1, AP2M1, APEX1, APMAP, APOE, APRT, ARCN1, ARF3, ARF4, ARF5, ARHGAP1, ARHGDIA, ARL1, ARL3, ARL6IP5, ARPC2, ARPC3, ARPC4, ARPC5, ARSA, ASAH1, ASNS, ASPH, ATIC, ATL3, ATP1A1, ATP1A2, ATP1A3, ATP2A2, ATP4A, ATP5F1A, ATP5F1B, ATP5F1C, ATP5MF, ATP5PB, ATP5PD, ATP5PO, BAG3, BASP1, BCAT1, BORCS6, BPIFA1, BSG, C3, CALD1, CALM1, CALR, CALU, CAND1, CANX, CAP1, CAPN1, CAPN2, CAPNS1, CAPZA1, CAPZA2, CAPZB, CAVIN1, CAVIN3, CBR1, CBR3, CCDC180, CCDC7, CCT2, CCT3, CCT4, CCT5, CCT6A, CCT7, CCT8, CD40, CD44, CD47, CD59, CD81, CDC37, CDC42, CENPE, CENPS, CES1, CFL1, CIRBP, CKAP4, CLIC1, CLIC4, CLTC, CLTCL1, CMAS, CMPK1, CNDP2, CNN1, CNN2, CNN3, CNPY2, COL12A1, COL1A1, COL1A2, COL3A1, COL5A1, COL6A1, COL6A2, COL6A3, COMT, COPA, COPB1, COPB2, COPE, COPG1, COPG2, CORO1C, COTL1, COXFA4, CPNE1, CPNE3, CPNE9, CPPED1, CREG1, CRIP2, CRKL, CRMP1, CRTAP, CS, CSRP1, CSTB, CTNNA1, CTSA, CTSB, CTSC, CTSD, CTSZ, CTTN, CUL3, CUL4A, CUL4B, CYB5R3, CYP4F11, DAD1, DARS1, DBI, DBN1, DBNL, DDAH2, DDOST, DDT, DDX1, DDX17, DDX39A, DDX39B, DDX3X, DDX5, DDX6, DEF6, DES, DLC1, DLST, DPP7, DPYSL2, DPYSL3, DSTN, EEF1A2, EEF1B2, EEF1D, EEF1G, EEF2, EFEMP1, EHD1, EHD2, EIF2S1, EIF2S3, EIF3A, EIF3E, EIF3F, EIF4A1, EIF4A3, EIF4G1, EIF4G2, EIF4H, EIF5, EIF5A, EIF6, ELOC, ENG, ENO1, ENO2, ENO3, EPHX1, EPRS1, ERGIC1, ERLIN1, ERLIN2, ERO1A, ERP29, ERP44, ESD, ESYT1, ETFA, EWSR1, EXD1, EZR, FABP5, FAM114A1, FASN, FBLN1, FBLN2, FBLN5, FBN1, FBN2, FCAR, FERMT2, FH, FHL1, FHL2, FKBP10, FKBP1A, FKBP7, FKBP9, FLNA, FLNB, FLNC, FN1, FSCN1, FTH1, FTL, FUS, G3BP1, G6PD, GAA, GALNTL5, GANAB, GAPDH, GARS1, GBE1, GC, GDI1, GDI2, GFPT1, GIMAP7, GIPC2, GLO1, GLRX, GLS, GLUD1, GNA12, GNA13, GNAI2, GNAL, GNAO1, GNAS, GNAT1, GNAT3, GNB1, GNB2, GNB4, GNG12, GOLT1B, GORASP2, GPC6, GPI, GPNMB, GPX7, GPX8, GRN, GSN, GSR, GSTM3, GSTO1, GSTP1, GYS1, H1-2, H2AC4, H2AX, H2AZ1, H2BC1, H2BC11, H2BC4, H2BK1, H4C1, HADHA, HADHB, HAUS4, HBA1, HBB, HBG1, HDGF, HDLBP, HEBP1, HEXA, HEXB, HLA-A, HLA-B, HMGB1, HMGB2, HMOX1, HNRNPA1, HNRNPA1L2, HNRNPA2B1, HNRNPA3, HNRNPAB, HNRNPC, HNRNPCL3, HNRNPD, HNRNPDL, HNRNPF, HNRNPH1, HNRNPH2, HNRNPK, HNRNPL, HNRNPM, HNRNPR, HNRNPU, HSD11B1, HSD17B12, HSP90AA1, HSP90AB1, HSP90B1, HSPA1A, HSPA1L, HSPA2, HSPA4, HSPA4L, HSPA5, HSPA6, HSPA8, HSPA9, HSPB1, HSPB6, HSPD1, HYOU1, IARS1, IDH1, IDH2, IGFBP7, IKBIP, ILF3, ILK, INA, IPO5, IQGAP1, ITGAV, ITGB1, ITIH2, JAKMIP3, KANSL1, KATNAL2, KHSRP, KIF5B, KPNB1, LAMP1, LAMP2, LAP3, LARS1, LASP1, LCP1, LDHA, LDHAL6A, LDHAL6B, LDHB, LDHC, LGALS1, LIMA1, LIMS2, LMAN1, LMAN2, LMCD1, LMNA, LMNB1, LMNB2, LOX, LPP, LRRC14, LRRC59, LTA4H, LTF, LXN, LYZ, MANF, MAP1B, MAP4, MAPK3, MAPRE1, MARCKS, MDH1, MDH2, MFGE8, MGST1, MIF, MMP2, MPDU1, MSN, MT-CO2, MT2A, MTPN, MVP, MXD4, MYADM, MYDGF, MYH10, MYH11, MYH14, MYH9, MYL1, MYL12B, MYL6, MYL6B, MYL9, MYLK, MYO15A, MYO1C, MYOF, NAA10, NACA, NAGK, NAMPT, NANS, NAPA, NAPB, NARS1, NBEAL1, NDRG1, NDUFS8, NEFH, NEFL, NEFM, NES, NIBAN2, NIT2, NME1, NME2, NNMT, NONO, NPC2, NPEPPS, NPM1, NQO1, NSF, NT5E, NUCB1, NUCLEOLIN, NUTF2, OSTC, P3H1, P4HA1, P4HA2, P4HB, PABPC1, PABPC1L, PABPC4, PAFAH1B2, PALLD, PAPSS2, PARK7, PARVA, PCBP1, PCBP2, PCK1, PCYOX1, PDCD6IP, PDHA1, PDIA3, PDIA4, PDIA6, PDLIM1, PDLIM4, PDLIM5, PDLIM7, PEA15, PEBP1, PEPD, PFDN5, PFKL, PFKM, PFKP, PFN1, PGAM1, PGAM2, PGAM4, PGD, PGK1, PGK2, PGLS, PGM1, PGRMC2, PHB1, PHB2, PHGDH, PICALM, PIR, PKIG, PKLR, PKM, PLIN3, PLOD1, PLOD2, PLOD3, PLS1, PLS3, PMM2, PNP, POTEE, POTEF, POTEJ, PPA1, PPIA, PPIB, PPIC, PPP1CA, PPP1CB, PPP2CB, PPP2R1A, PPP2R1B, PPP2R5D, PRAF2, PRAM1, PRDX1, PRDX2, PRDX3, PRDX4, PRDX5, PRDX6, PRKCSH, PROCR, PRPH, PSAP, PSAT1, PSMA2, PSMA4, PSMA5, PSMA6, PSMA7, PSMB1, PSMB3, PSMC3, PSMC5, PSMC6, PSMD2, PSMD3, PTBP1, PTGES3, PTGIS, PTGR1, PTGS1, PTK2B, PUS10, PXN, PYGB, PYGL, PYGM, PZP, QARS1, RAB10, RAB11A, RAB12, RAB13, RAB14, RAB2A, RAB2B, RAB35, RAB37, RAB39A, RAB3B, RAB3C, RAB3D, RAB43, RAB4A, RAB5C, RAB6B, RAB7A, RAC1, RACK1, RAD23B, RAN, RAP1B, RARS1, RBM3, RCN1, RCN3, RDX, REXO2, RHOA, RNH1, RO60, RPL10, RPL10A, RPL11, RPL12, RPL13, RPL13A, RPL14, RPL15, RPL17, RPL18, RPL18A, RPL19, RPL22, RPL23, RPL23A, RPL24, RPL27, RPL27A, RPL29, RPL3, RPL30, RPL32, RPL36, RPL4, RPL5, RPL6, RPL7, RPL7A, RPL8, RPL9, RPLP0, RPLP1, RPLP2, RPN1, RPN2, RPS10, RPS11, RPS12, RPS13, RPS14, RPS15A, RPS16, RPS17, RPS18, RPS19, RPS2, RPS21, RPS23, RPS24, RPS27A, RPS28, RPS3, RPS3A, RPS4X, RPS5, RPS6, RPS7, RPS8, RPS9, RPSA, RRBP1, RSL1D1, RSPH14, RSU1, RTCB, RTN4, RTRAF, RUVBL1, S100A11, SAMHD1, SAR1A, SAR1B, SARS1, SATB2, SAXO4, SCP2, SCYGR6, SCYL2, SEC13, SEC22B, SEC23A, SEC23B, SEC24D, SEC31A, SEC61A1, SEC61B, SEC61G, SELENBP1, SEPTIN11, SEPTIN2, SEPTIN6, SEPTIN7, SEPTIN8, SEPTIN9, SERBP1, SERPINA7, SERPINB2, SERPINB6, SERPINE1, SERPINE2, SERPINF2, SERPINH1, SETSIP, SFN, SFPQ, SH3BGRL3, SHMT2, SLC16A3, SLC1A5, SLC25A3, SLC25A31, SLC25A5, SLC25A6, SLC3A2, SLC75A1, SNAP91, SND1, SNRPD1, SNRPD3, SNRPF, SNX3, SOD1, SOD2, SPACA6, SPARC, SPCS2, SPCS3, SPTAN1, SPTBN1, SPTBN4, SRI, SRM, SRPRB, SRSF1, SRSF3, SSB, SSBP1, SSR1, SSR4, STAT1, STIP1, STN1, STOM, STOML2, STT3A, SUB1, SUGP1, SUMO3, SURF4, SYNCRIP, TAGLN, TAGLN2, TAGLN3, TALDO1, TANC1, TARS1, TCP1, TES, TFRC, TGFB1I1, TGFBI, TGM2, THBS1, THBS2, THY1, TIGAR, TIGD1, TIMP1, TKT, TLN1, TM9SF3, TMED4, TMED7, TMED9, TMEM109, TMEM33, TMEM43, TMSB4X, TMT1A, TMX1, TNC, TNS1, TPD52L2, TPI1, TPM1, TPM2, TPM3, TPM4, TPR, TPT1, TRAP1, TRIM25, TRIM40, TRIP11, TUBA1A, TUBA1C, TUBA3C, TUBA3E, TUBAL3, TUBB, TUBB1, TUBB2A, TUBB3, TUBB4A, TUBB4B, TUBB6, TUBB8, TUFM, TXN, TXNDC17, TXNDC5, TXNRD1, UAP1, UBA1, UBA52, UBE2K, UBE2N, UBE2NL, UBE2V2, UCHL1, UFM1, UGDH, UGGT1, UGP2, UHRF1, USO1, USP5, VAPA, VARS1, VAT1, VCL, VCP, VDAC1, VDAC2, VDAC3, VIM, VKORC1, VKORC1L1, VPS35, VTN, WARS1, WASHC4, WDR1, XIRP2, XRCC5, XRCC6, XYLT1, YBX1, YIPF5, YWHAB, YWHAE, YWHAG, YWHAQ, YWHAZ, ZNF324, ZNHIT2, ZYX

Column: 41598_2024_56328_MOESM2_ESM.xlsx-Subcutaneous_Adipocytes-gene_name
Genes (917): A2M, AARS1, ABHD12B, ABHD14B, ACAA2, ACADVL, ACAT1, ACLY, ACO1, ACO2, ACSF2, ACSL1, ACTA1, ACTBL2, ACTC1, ACTG1, ACTN1, ACTN2, ACTN3, ACTN4, ACTR2, ACTR3, ADH1B, ADH4, ADH5, ADH7, ADIPOQ, AFP, AHSG, AK1, AK2, AK3, AKAP12, AKR1A1, AKR1B1, AKR1C1, AKR1C2, AKR1C3, AKR1C4, AKR1D1, AKR7L, AKTIP, ALB, ALDH1B1, ALDH2, ALDH9A1, ALDOA, ALDOC, ANKHD1, ANKRD35, ANP32A, ANP32D, ANPEP, ANXA1, ANXA2, ANXA4, ANXA5, ANXA6, ANXA7, AOC3, AP2A1, AP2B1, AP2M1, APEX1, APMAP, APOA1, APOE, APRT, ARCN1, ARF3, ARF4, ARF5, ARHGAP1, ARHGDIA, ARHGEF11, ARL6IP5, ARPC2, ARPC3, ARPC4, ARSB, ASS1, ATIC, ATL3, ATP1A1, ATP1A2, ATP2A1, ATP2A2, ATP2A3, ATP2B4, ATP4A, ATP5F1A, ATP5F1B, ATP5F1C, ATP5MF, ATP5PB, ATP5PD, ATP5PO, BASP1, BCL2A1, BSG, C1QBP, C3, C3orf22, CABP5, CALD1, CALM1, CALR, CALU, CAMK2A, CAMK2D, CAND1, CANX, CAP1, CAPG, CAPN1, CAPN2, CAPNS1, CAPZA1, CAPZA2, CAPZB, CAST, CAT, CAV1, CAVIN1, CAVIN3, CBFB, CBR1, CBR3, CBX3, CCDC7, CCDC88A, CCT2, CCT3, CCT4, CCT5, CCT6A, CCT7, CCT8, CD36, CD44, CD59, CD81, CDC37, CDC42, CENPE, CES1, CFL1, CIRBP, CKAP4, CLEC3B, CLIC1, CLIC4, CLTA, CLTC, CLTCL1, CNBP, CNDP2, CNN2, CNN3, CNPY2, COL12A1, COL1A1, COL1A2, COL3A1, COL6A1, COL6A2, COL6A3, COLEC10, COMP, COPA, COPB1, COPB2, COPG1, CORO1C, COTL1, COX4I1, COX5A, COX6B1, COXFA4, CPNE3, CREG1, CRYAB, CS, CSRP1, CSTB, CTHRC1, CTIF, CTSA, CTSB, CTSC, CTSD, CTSL, CTSZ, CTTN, CYB5A, CYB5R3, CYCS, DARS1, DBI, DBN1, DDAH1, DDAH2, DDOST, DDT, DDX1, DDX17, DDX39B, DDX3X, DDX3Y, DDX4, DDX5, DDX6, DECR1, DEF6, DEK, DEUP1, DHX15, DHX9, DLAT, DLD, DLST, DNA2, DPP7, DPYSL2, DPYSL3, DRC8, DSTN, DTX2, DYNC1I2, ECH1, ECHDC1, ECHS1, EEA1, EEF1A1, EEF1A2, EEF1B2, EEF1D, EEF1G, EEF2, EHD1, EHD2, EIF2S1, EIF2S3, EIF3A, EIF3E, EIF4A1, EIF4A2, EIF4A3, EIF4G1, EIF4H, EIF5A, EIF6, ELOC, EMILIN1, ENO1, ENO3, EPB41L3, EPHX1, EPRS1, ERGIC1, ERLIN2, ERP29, ERP44, ESD, ESYT1, ETFA, ETFB, EVPL, EWSR1, EXD1, EZR, FABP4, FABP5, FAM53C, FASN, FBLN1, FBLN2, FBN1, FBXL13, FCAR, FERMT2, FH, FHL1, FHL2, FKBP10, FKBP1A, FLNA, FLNB, FLNC, FN1, FSCN1, FUBP1, FUBP3, FUS, G6PD, GANAB, GAPDH, GARS1, GBE1, GC, GDI1, GDI2, GDPD1, GLB1, GLOD4, GLRX, GLS, GLUD1, GLUD2, GLUL, GNA12, GNA13, GNAI2, GNAL, GNAO1, GNAS, GNAT1, GNAT2, GNAT3, GNB1, GNB2, GNB4, GNG12, GOT1, GOT2, GPD1, GPD1L, GPD2, GPI, GPNMB, GRHPR, GRN, GSN, GSR, GSTK1, GSTM3, GSTO1, GSTP1, GYS1, H1-3, H1-4, H1-5, H2AX, H2AZ1, H2BC11, H2BC4, H4C1, HADH, HADHA, HADHB, HAUS4, HBA1, HBB, HBD, HDAC7, HDGF, HEBP1, HEBP2, HEXB, HIBADH, HK1, HK2, HLA-A, HLA-B, HLA-C, HLA-G, HMGB2, HMOX1, HNRNPA1, HNRNPA1L2, HNRNPA2B1, HNRNPA3, HNRNPAB, HNRNPC, HNRNPD, HNRNPDL, HNRNPF, HNRNPH1, HNRNPH2, HNRNPK, HNRNPL, HNRNPM, HNRNPR, HNRNPU, HNRNPUL1, HSD11B1, HSD17B10, HSD17B12, HSD17B4, HSD17B8, HSDL2, HSP90AA1, HSP90AB1, HSP90B1, HSPA1A, HSPA1L, HSPA2, HSPA4, HSPA5, HSPA6, HSPA8, HSPA9, HSPB1, HSPB6, HSPD1, HSPE1, HTRA1, HYOU1, IARS2, IDH1, IDH2, IFIH1, IGF2BP2, ILF3, ILK, IMMT, INA, IPO5, IQGAP1, ITGAV, ITGB1, ITIH2, KALRN, KATNAL2, KCNIP1, KHSRP, KIF5B, KIR2DS5, KPNB1, LAMP1, LAP3, LARS1, LASP1, LCP1, LDHA, LDHAL6B, LDHB, LDHC, LGALS1, LGALS3, LIMA1, LIPE, LMAN1, LMAN2, LMNA, LMNB1, LMNB2, LOC102724023, LPP, LRRC59, LTF, LYN, MANF, MAOA, MAP4, MAPK9, MARCKS, MAT2A, MBP, MDH1, MDH2, MED24, MGST1, MGST3, MIF, MPDU1, MRTO4, MSN, MT-CO2, MT2A, MTHFD1, MVP, MYADM, MYDGF, MYH10, MYH11, MYH14, MYH9, MYL12B, MYL6, MYL6B, MYL9, MYO1C, MYOF, NAA10, NACA, NAGK, NAMPT, NAP1L1, NAP1L4, NAPA, NAPB, NARS1, NAV1, NDRG1, NDUFAF1, NDUFB10, NDUFS1, NDUFS8, NDUFV1, NDUFV2, NEFH, NEFL, NEFM, NIT2, NME1, NME2, NNMT, NONO, NPEPPS, NPM1, NQO1, NRROS, NSDHL, NT5E, NUCB1, NUCLEOLIN, NUDT3, NUTF2, OGDH, OTUB1, OVOL3, P3H1, P4HA1, P4HA2, P4HB, PA2G4, PABPC1, PABPC1L, PABPC3, PABPC4, PAFAH1B2, PAICS, PALM2AKAP2, PARK7, PCBP1, PCBP2, PCYOX1, PDCD6IP, PDHA1, PDHA2, PDHB, PDIA3, PDIA4, PDIA6, PDLIM1, PDLIM4, PDLIM5, PEBP1, PEPD, PEX26, PFN1, PFN2, PGAM1, PGAM2, PGD, PGK1, PGK2, PGLS, PGM1, PHB1, PHB2, PHF5A, PHGDH, PICALM, PIERCE2, PKM, PLG, PLIN1, PLIN3, PLIN4, PLOD1, PLOD2, PLPP3, PLS1, PLS3, PNP, POTEE, POTEF, POTEI, POTEJ, PPA1, PPA2, PPIA, PPIB, PPP1CB, PPP2R1A, PRDX1, PRDX2, PRDX3, PRDX4, PRDX5, PRDX6, PRKACA, PRKAR1A, PRKAR2A, PRKCSH, PRPF40A, PRPH, PRXL2A, PSAP, PSD, PSD4, PSMA2, PSMA3, PSMA4, PSMA5, PSMA6, PSMA7, PSMB1, PSMB3, PSMB5, PSMC1, PSMC5, PSMC6, PSMD2, PSME1, PSMG4, PTBP1, PTGES3, PTGIS, PTGR1, PTGS1, PXN, PYGB, PYGL, PYGM, PZP, RAB10, RAB11A, RAB12, RAB13, RAB14, RAB15, RAB1A, RAB2A, RAB33B, RAB35, RAB37, RAB39A, RAB39B, RAB3A, RAB3C, RAB3D, RAB43, RAB4A, RAB5B, RAB5C, RAB6A, RAB6B, RAB7A, RAC1, RACK1, RAD23B, RALA, RAN, RANBP1, RANBP6, RAP1B, RARS1, RASA3, RASD2, RBM3, RBMX, RBMXL3, RCN1, RCN3, RDX, RECQL, RETSAT, RHOA, RHOC, RNF113A, RNH1, RO60, RPL10A, RPL11, RPL12, RPL13, RPL13A, RPL14, RPL15, RPL17, RPL18, RPL18A, RPL21, RPL22, RPL23, RPL24, RPL27A, RPL29, RPL3, RPL30, RPL32, RPL4, RPL5, RPL6, RPL7, RPL7A, RPL9, RPLP0, RPLP1, RPLP2, RPN1, RPN2, RPS10, RPS11, RPS12, RPS13, RPS14, RPS15A, RPS16, RPS17, RPS18, RPS19, RPS2, RPS21, RPS23, RPS24, RPS26, RPS27A, RPS27L, RPS28, RPS3, RPS3A, RPS4X, RPS5, RPS6, RPS7, RPS8, RPSA, RRBP1, RRM2, RTCB, RTN4, RTRAF, RUVBL1, S100A11, SAMD13, SAMHD1, SAR1A, SAR1B, SARS1, SCARB2, SCD, SCP2, SDHA, SDHB, SEC11A, SEC22B, SEC23A, SEC23B, SEC61A1, SELENBP1, SEPTIN10, SEPTIN11, SEPTIN14, SEPTIN2, SEPTIN6, SEPTIN7, SEPTIN8, SEPTIN9, SERBP1, SERPINA7, SERPINB1, SERPINB2, SERPINB6, SERPINC1, SERPINE1, SERPINF2, SERPINH1, SETSIP, SFN, SFPQ, SH3BGRL, SH3BGRL3, SHMT2, SKP1, SLC1A5, SLC25A1, SLC25A3, SLC25A4, SLC25A5, SLC3A2, SND1, SNRNP70, SNRPB, SNRPD1, SNRPD3, SNRPF, SNTB2, SNU13, SNX3, SNX31, SOD1, SOD2, SPACA3, SPCS1, SPR, SPTAN1, SPTBN1, SQOR, SRI, SRSF1, SRSF3, SRXN1, SSB, SSBP1, SSR1, SSR4, STAT1, STING1, STIP1, STOM, STOML2, STT3A, STX7, SUGP1, SUGT1, SUMF2, SURF4, SYNCRIP, TAF15, TAGLN, TAGLN2, TAGLN3, TALDO1, TARDBP, TAX1BP3, TBC1D4, TCP1, TEX15, TF, TFRC, TGFBI, TGM2, THBS1, THY1, TIMM13, TKT, TLN1, TMEM33, TMEM43, TMT1A, TMX1, TNC, TP53I3, TPD52L2, TPI1, TPM1, TPM2, TPM3, TPM4, TPP1, TPR, TPT1, TRAP1, TRIM25, TSSK4, TUBA1A, TUBA1C, TUBA3C, TUBA3E, TUBA4A, TUBA4B, TUBAL3, TUBB, TUBB1, TUBB2A, TUBB3, TUBB4B, TUBB6, TUFM, TWF2, TXN, TXNDC17, TXNDC5, TXNRD1, UAP1, UBA1, UBE2L3, UBE2N, UBE2NL, UBE2V2, UFM1, UGDH, UGP2, UQCRC1, UQCRC2, USP5, VAPA, VAT1, VCL, VCP, VDAC1, VDAC2, VDAC3, VIM, VKORC1L1, VPS35, VTN, WARS1, WDR1, XIRP2, XPNPEP1, XRCC5, XRCC6, YBX1, YBX3, YWHAB, YWHAE, YWHAG, YWHAH, YWHAQ, YWHAZ, ZNHIT2, ZYX
